Paper: PMC12105386
Source: Rummagene, which extracts columns of genes from supplementary tables. Genes are given as human symbols even where the study used another organism, and not in the table's order.

Column: 12967_2025_6609_MOESM1_ESM.xlsx-Supplementary_Table_4-Unnamed_4
Genes (16): ABCC1, ALG13, CASK, CD59, CHD8, DDX3X, ECHS1, HGSNAT, KPTN, MBD5, MMAA, NDUFAF3, RPS6KA3, SON, UBE3A, USP9X
